Source: Rummagene, which extracts columns of genes from supplementary tables. Genes are given as human symbols even where the study used another organism, and not in the table's order.

Genes (41): ALCAM, ANPEP, CCR2, CCR7, CD14, CD19, CD200, CD274, CD34, CD44, CD59, CD63, CD81, CD9, CXCR3, CXCR4, CXCR5, GP9, GYPA, ICAM1, ICAM2, IFNGR1, ITGA5, ITGAV, ITGB1, ITGB3, MCAM, MME, NECTIN2, NGFR, NRP1, NT5E, PDCD1, PECAM1, PTPRC, PVR, SELE, SELP, SLC25A37, THY1, VCAM1
Column: JEV2-13-e12463-s001.docx-0-Antibody_specificity

Paper: PMC11170075
